Paper: PMC11325792
Gene lists read by software from the paper's tables and supplementary files (Rummagene). Names were converted to human gene symbols, whatever the organism studied; row order is not kept.

Column: 12886_2024_Article_3611.nxml-Table_3-Locus
Genes (5): OCA2, SLC24A5, SLC45A2, TYR, TYRP1

Column: 12886_2024_Article_3611.nxml-Table_3-Genes
Genes (7): DCT, LRMDA, OCA2, SLC24A5, SLC45A2, TYR, TYRP1
